Paper: PMC9548565 (part 5 of 5)
Source: Rummagene, which extracts columns of genes from supplementary tables. Genes are given as human symbols even where the study used another organism, and not in the table's order.

Column: Table3.XLSX-Table_S3_2-Unnamed_12
Caption: Click here for additional data file
Genes (285): AAK1 AASS ACER2 ACER3 ACVR1 ACVR1B ACVR2B ADAM10 ADAM19 ADAMTS9 ADGRF5 ADGRL4 AFF4 AIF1L ALG10 ANGPT1 ANKRD44 ANKRD50 ARHGAP5 ARHGEF12 ARMCX3 ARRDC4 ASH1L ATM ATRX ATXN1 B4GALT5 BCL2L13 BIRC6 BNC2 BRWD3 CAMSAP2 CCNT1 CD180 CD2AP CD300LG CDC73 CDH5 CDK19 CDK6 CEP97 CERT1 CKAP2 CLCN5 CLIC5 COL11A1 COL12A1 CPD CRISPLD2 CYRIA CYYR1 DAG1 DCP2 DENND5B DGKH DHTKD1 DKK2 DLL4 EBF1 EEIG2 EFNB2 EIF2AK2 ELK4 ENPP2 ENTPD7 EPAS1 ETNK1 ETS1 EXOC8 FAM111A FAM120C FAM78A FAT1 FBN1 FBXL7 FER FILIP1 FLVCR1 FMNL2 FN1 FOXN2 FREM2 FRS2 GALK2 GAN GAS2L3 GASK1B GNB1L GPATCH2 GPR107 GPRIN3 GRIK3 GTF2A1 GVQW3 GXYLT2 HAUS6 HECW2 HEG1 HIPK2 HIPK3 HSPA13 HSPG2 IGF1 IL13RA1 IL1RAP IL7R INPP4B INSIG2 ITGA1 ITGAV ITGB8 ITPR2 KAT6A KCNA4 KCNMB2 KIAA0040 KIAA0513 KLHL28 KLHL3 KMT2A KMT2D LEPR LIN7C LPP LRP6 LRRC58 MAN1A1 MAP3K2 MBNL2 MBTD1 MDM4 MECOM MED13 MED13L MEGF9 MFSD8 MGA MGAT5 MGLL MIDEAS MIER1 MKI67 MOB1A MOB1B MRTFB MTCL2 MTMR4 MTMR6 MTMR9 MTX3 MYOCD NCAM2 NDST1 NECTIN1 NEDD4 NEO1 NFAT5 NOVA2 NPR3 NR5A2 NSD3 NTRK2 OAS2 OLFM3 PABPC4L PANK3 PBRM1 PCDH12 PCDH18 PCDH7 PDE2A PDE7B PDGFB PEG10 PHACTR2 PHTF2 PI15 PIK3R1 PKD2 PLCXD3 PPARA PPARGC1B PPM1L PPP1R16B PPP1R9A PRKX PRLR PROSER2 PRR11 PRTG PTAR1 PTCH1 PTGIS PTPRE PTPRG PUM1 QKI RAB8B RASSF9 RC3H2 REL RGS5 RNASEL RNF213 RNF24 RO60 RORA RTL6 RYBP SCAF11 SCAMP1 SCN3A SEC14L1 SEMA5A SERINC5 SERPINE1 SEZ6L SH3BGRL SH3PXD2B SHROOM4 SLC1A4 SLC25A36 SLC26A2 SLC36A1 SLC38A1 SLC6A6 SLCO2B1 SMAD4 SMARCAD1 SNTB2 SP1 SP4 SPIN4 SPPL2A ST8SIA4 STEAP4 STK17B STON1 STOX2 STRN SULT1E1 TBC1D4 TBC1D9 TCF20 TCF4 TES TET2 TFDP2 TFEC TGFBR3 TM4SF1 TMEM170A TMEM170B TMEM267 TMT1A TOP2A TRAK2 TRIM32 TRIM4 TRIM52 TRIO TRPM6 TSPAN12 TTC28 TTC39B TXNDC16 VASH2 VCAN VGLL3 VPS13D WDFY2 WWC2 XIAP YES1 YIPF5 ZBED6 ZBTB20 ZBTB39 ZCCHC14 ZFHX3 ZFYVE26 ZKSCAN8 ZNF260 ZNF395 ZNF518B

Column: Table3.XLSX-Table_S3_3-Unnamed_9
Caption: Click here for additional data file
Genes (17): CLIC5 EPAS1 ETS1 EXOC8 FBXL7 LPP LYST NDST1 PABPC4L PALM2AKAP2 PEG10 PTGIS SLC45A3 STOX2 TCF4 TRIM32 ZFHX3

Column: Table3.XLSX-Table_S3_3-Unnamed_12
Caption: Click here for additional data file
Genes (16): CLIC5 ELK4 EPAS1 ETS1 EXOC8 FBXL7 LPP LYST NDST1 PABPC4L PEG10 PTGIS STOX2 TCF4 TRIM32 ZFHX3

Column: Table3.XLSX-Table_S3_5-Unnamed_9
Caption: Click here for additional data file
Genes (7): CENPS IFTAP INCA1 MOCS2 PDLIM1 UBE2C UQCRQ

Column: Table3.XLSX-Table_S3_6-Unnamed_9
Caption: Click here for additional data file
Genes (177): AAK1 ACVR2B ADAM9 ANKRD22 ANKRD44 ANO3 AP1AR AP4E1 APCDD1L ARSJ ATL3 ATXN1 BACE1 BAG4 BCHE BMP2K C21orf91 C5AR1 CACNA1C CACNA2D1 CALCRL CCDC141 CCNG2 CCNT1 CD164 CDC73 CDH11 CDK6 CEP97 CERK COL1A1 COL1A2 COL24A1 COL3A1 COL4A1 COL4A2 COL4A5 COL5A1 COL5A2 CPA4 CPSF6 CPZ CREBZF DACH2 DCC DIPK2A DISC1 DPY19L4 EDNRA ENPP6 ETNK1 ETS1 FAM199X FAM53B FAR1 FBN1 FGF7 FLVCR1 FRAS1 FSD1L GAB1 GABRB1 GJA1 GPR155 GPRIN3 GVQW3 HDX HGF HIPK3 HSPA13 HSPG2 IFNAR1 IGDCC4 IGSF3 IRGQ ITGAV ITGB8 KIRREL1 KLHL28 KLHL3 KMT2D KPNA5 LAMC3 LMBRD2 LPP LRRC58 MAN1A1 MBP MDM4 MEX3A MFSD1 MGAT3 MIDEAS MIDN MIER1 MMP14 MOB1B MSI2 MTX3 MYSM1 N4BP2 NCAM2 NDST1 NDST3 NFAT5 NHS NOTCH3 NWD1 OLR1 PALLD PALM2AKAP2 PDZD2 PEG10 PI15 PKN2 PLOD2 PPARGC1A PPARGC1B PPM1L PPP1R12B PPP1R9A PTPRE PTPRO RAB8B RAD54L2 RANBP10 RBM33 RCSD1 REEP3 RGP1 RORA RSPO1 SCAMP1 SCN4B SCN9A SDC3 SEMA3D SERINC5 SESN3 SH3PXD2B SH3TC1 SLC25A36 SLC26A2 SLC30A1 SLC6A15 SLC6A6 SLITRK5 SMPDL3A SNTB1 SNTB2 SPHKAP STC1 STOX2 SULF1 TAF8 TBC1D8B TCF7L2 TEAD1 TET2 TFEC TGFBR3 THSD4 TMEM135 TMEM170B TMEM26 TMEM41B TMEM65 TRIM16 TRIM65 VASH2 VSIG10 WDFY2 ZBTB20 ZBTB41 ZDHHC17 ZKSCAN8 ZNF469

Column: Table3.XLSX-Table_S3_6-Unnamed_12
Caption: Click here for additional data file
Genes (173): AAK1 ACVR2B ADAM9 ANKRD22 ANKRD44 ANO3 AP1AR AP4E1 APCDD1L ARSJ ATL3 ATXN1 BACE1 BAG4 BCHE BMP2K C5AR1 CACNA1C CACNA2D1 CALCRL CCDC141 CCNG2 CCNT1 CD164 CDC73 CDK6 CEP97 CERK COL1A1 COL1A2 COL24A1 COL3A1 COL4A1 COL4A2 COL4A5 COL5A1 COL5A2 CPA4 CPSF6 CPZ CREBZF DACH2 DCC DISC1 DPY19L4 EDNRA ENPP6 ETNK1 ETS1 FAM199X FAM53B FAR1 FBN1 FGF7 FLVCR1 FRAS1 FSD1L GAB1 GABRB1 GJA1 GPR155 GPRIN3 GVQW3 HDX HGF HIPK3 HSPA13 HSPG2 IFNAR1 IGDCC4 IGSF3 IRGQ ITGAV ITGB8 KIRREL1 KLHL28 KLHL3 KMT2D KPNA5 LAMC3 LMBRD2 LPP LRRC58 MAN1A1 MBP MDM4 MEX3A MFSD1 MGAT3 MIDEAS MIDN MIER1 MMP14 MOB1B MSI2 MTX3 MYSM1 N4BP2 NCAM2 NDST1 NDST3 NFAT5 NHS NOTCH3 NWD1 OLR1 PALLD PDZD2 PEG10 PI15 PKN2 PLOD2 PPARGC1A PPARGC1B PPM1L PPP1R12B PPP1R9A PTPRE PTPRO RAB8B RAD54L2 RANBP10 RBM33 RCSD1 REEP3 RGP1 RNF128 RORA RSPO1 SCAMP1 SCN4B SCN9A SDC3 SEMA3D SERINC5 SESN3 SH3PXD2B SH3TC1 SLC25A36 SLC26A2 SLC30A1 SLC6A15 SLC6A6 SLITRK5 SMPDL3A SNTB1 SNTB2 SPHKAP STC1 STOX2 SULF1 TAF8 TCF7L2 TEAD1 TET2 TFEC TGFBR3 THSD4 TMEM135 TMEM170B TMEM26 TMEM41B TMEM65 TRIM16 TRIM65 VASH2 VSIG10 WDFY2 ZBTB20 ZBTB41 ZDHHC17 ZKSCAN8 ZNF469

Column: Table3.XLSX-Table_S3_7-Unnamed_9
Caption: Click here for additional data file
Genes (19): ABCA1 ACSL4 CLCN5 CREB1 DPY19L4 ERO1A FAM199X FNBP4 GXYLT1 ITGB8 MTMR6 NETO2 NFAT5 PPP1CB SP4 SURF6 WNK3 ZFY ZNF483

Column: Table3.XLSX-Table_S3_7-Unnamed_12
Caption: Click here for additional data file
Genes (19): ABCA1 ACSL4 CLCN5 CREB1 DPY19L4 ERO1A FAM199X FNBP4 GXYLT1 ITGB8 MTMR6 NETO2 NFAT5 PPP1CB SP4 SURF6 WNK3 ZFX ZNF483
